Gene lists read by software from the paper's tables and supplementary files (Rummagene). Names were converted to human gene symbols, whatever the organism studied; row order is not kept.

Genes (11): FYN, IL1A, HSD17B7, NDST3, MCM2, PIK3CB, MGAT4B, GRB10, GATA6, HLA-C, GNE
Column: CPT-118-1463-s002.xlsx-Table_S4-Unnamed_117

Genes (11): GBA1, GRB2, NOL9, ILK, FZD5, MITF, HLA-E, HSF1, MCM6, PIK3R2, GNG4
Column: CPT-118-1463-s002.xlsx-Table_S4-Unnamed_118

Genes (11): HSD17B7, MMP17, NR5A2, GBP5, GNG8, FZD7, HSF2, MRO, PIK3R3, GRIK4, INHBA
Column: CPT-118-1463-s002.xlsx-Table_S4-Unnamed_119

Genes (11): GFI1, HSF1, INPP5D, MPZL1, NSG1, PLCL1, GRIN2D, MTAP, HSPA9, GABPB2, GNPDA2
Column: CPT-118-1463-s002.xlsx-Table_S4-Unnamed_120

Genes (11): IRF1, NFATC2, GSK3B, GOT1, NEDD9, OTOF, HSPG2, POU2F1, GAPDH, GLTP, HSF2
Column: CPT-118-1463-s002.xlsx-Table_S4-Unnamed_121

Genes (10): GSTO1, PARP1, IGF1, GPD2, PRKCZ, NODAL, GNB1, IRS1, GATA1, HSP90AA1
Column: CPT-118-1463-s002.xlsx-Table_S4-Unnamed_122

Genes (11): GPI, ITGA2B, NOTCH1, PBX1, GNG4, PDGFA, HSPG2, GSTP1, PTK2, GBP5, IKBKE
Column: CPT-118-1463-s002.xlsx-Table_S4-Unnamed_123

Genes (10): PTK2B, NR5A2, GOT1, GPX4, GDF7, HSPH1, INHBA, ITGAM, PDGFB, GTF3A
Column: CPT-118-1463-s002.xlsx-Table_S4-Unnamed_124

Genes (11): H3-3A, INTS1, GUK1, PTGS2, GDF9, GPT, IGF1R, ITGB4, OPA3, RAP1A, PFKP
Column: CPT-118-1463-s002.xlsx-Table_S4-Unnamed_125

Genes (11): PARP1, SERPINE1, IKBKB, GFI1, ITGB5, IRF1, HELZ2, PGAP1, GSPT1, HADH, PTK2
Column: CPT-118-1463-s002.xlsx-Table_S4-Unnamed_126

Genes (11): RAPGEF2, HNF4A, PBX1, PKNOX1, IKBKE, GSTP1, JUN, SPHK1, IRF2, GFPT2, HIBCH
Column: CPT-118-1463-s002.xlsx-Table_S4-Unnamed_127

Genes (11): GTF3A, PNP, GHR, STAT3, IKBKG, IRF3, HRH1, KIT, HK1, PDGFA, RASAL2
Column: CPT-118-1463-s002.xlsx-Table_S4-Unnamed_128

Genes (11): H2AJ, STAT5A, GHSR, HSD17B7, HK3, PDGFB, KL, INPP5D, RPA1, POLR2H, IRF7
Column: CPT-118-1463-s002.xlsx-Table_S4-Unnamed_129

Genes (11): TBC1D14, GLRX, SERPINE1, HSPG2, H3-3A, IRAK4, HMGCR, KRAS, IRF8, PGRMC2, POU2F1
Column: CPT-118-1463-s002.xlsx-Table_S4-Unnamed_130

Genes (11): PPM1G, HAGH, IGF1, PKNOX1, HNF4A, SHISA2, IRF1, ITGA2B, GMPR, TGFB2, LAT
Column: CPT-118-1463-s002.xlsx-Table_S4-Unnamed_131

Genes (11): HSD17B7, GNA11, IRS1, LEF1, VAV3, HEXB, IL10, PLD1, SMAD1, PROM2, ITGB1
Column: CPT-118-1463-s002.xlsx-Table_S4-Unnamed_132

Genes (11): GNA15, IDH2, VEGFA, ITGB4, H4C8, SMAD2, PTGS2, ITGA2B, LHB, IL1A, PLXNA2
Column: CPT-118-1463-s002.xlsx-Table_S4-Unnamed_133

Genes (10): PTK2, GNAI2, SMAD3, LMNA, IVD, ITGAM, IRF1, JUN, PNP, H4C16
Column: CPT-118-1463-s002.xlsx-Table_S4-Unnamed_134

Genes (10): HMGA1, SMAD6, GNAO1, LNPEP, RB1, ITGB1, POU2F1, IRS1, JUN, KAT2B
Column: CPT-118-1463-s002.xlsx-Table_S4-Unnamed_135

Genes (10): KDSR, KLHL13, LRP6, HNF4A, RBMS3, ITGB2, GNAQ, SMAD9, PPP2R2B, JAK2
Column: CPT-118-1463-s002.xlsx-Table_S4-Unnamed_136

Genes (10): JUN, HOXA5, SMPD1, GNAS, RERE, LRRC10, L2HGDH, ITGB4, KRAS, PTGS2
Column: CPT-118-1463-s002.xlsx-Table_S4-Unnamed_137

Genes (9): LEF1, SNCA, RFXANK, MARK3, HOXA9, PTK2, GNAZ, KAT2B, JAG2
Column: CPT-118-1463-s002.xlsx-Table_S4-Unnamed_138

Genes (10): JAK2, RASAL2, STAT3, SAMD11, GNB1, LEP, LMNA, KL, MZF1, HSD17B7
Column: CPT-118-1463-s002.xlsx-Table_S4-Unnamed_139

Genes (10): JAK3, HSF1, LPCAT4, LDHA, LHB, STAT5A, SERPINE1, GNG10, RIN2, NCOR2
Column: CPT-118-1463-s002.xlsx-Table_S4-Unnamed_140

Genes (10): LLGL1, LPIN1, GNG12, SFRP1, HSPG2, TGFB2, NODAL, LEF1, SLIT3, JUN
Column: CPT-118-1463-s002.xlsx-Table_S4-Unnamed_141

Genes (10): NOS3, SMAD2, GNG2, TNFRSF1A, LMNA, IDS, LRAT, LEP, SIN3B, JUP
Column: CPT-118-1463-s002.xlsx-Table_S4-Unnamed_142

Genes (10): LMO2, KIT, SNCA, WNT1, ME1, NQO1, SMAD1, IDUA, GNG4, LHB
Column: CPT-118-1463-s002.xlsx-Table_S4-Unnamed_143

Genes (10): IGF1, ME3, WNT4, SMPD1, SOWAHC, LIPC, GNG8, KL, MAP1B, NRTN
Column: CPT-118-1463-s002.xlsx-Table_S4-Unnamed_144

Genes (10): MARK3, SOX4, GNGT2, MTHFR, LMNA, SMPD3, KRAS, XIAP, P2RX7, IL10
Column: CPT-118-1463-s002.xlsx-Table_S4-Unnamed_145

Genes (9): LMO2, SOX6, IL4I1, GNPDA2, PDGFA, SMYD4, LAT, NDUFC2, MBNL1
Column: CPT-118-1463-s002.xlsx-Table_S4-Unnamed_146

Genes (9): NME7, GPC1, SNCA, LPL, PDGFB, LEF1, SPATS2, INPP4A, MGST3
Column: CPT-118-1463-s002.xlsx-Table_S4-Unnamed_147

Genes (9): LGR6, PGRMC2, SNURF, OGDH, SS18, MITF, LRP5, GPD2, INPP4B
Column: CPT-118-1463-s002.xlsx-Table_S4-Unnamed_148

Genes (9): MPZL1, PAFAH2, GPI, LHB, LRP6, TCF7, POGK, SPAG7, IRAK4
Column: CPT-118-1463-s002.xlsx-Table_S4-Unnamed_149

Genes (9): VDR, LTBP1, LMNA, IRF1, PFKL, SRC, PPID, GPR37L1, MRPL24
Column: CPT-118-1463-s002.xlsx-Table_S4-Unnamed_150

Genes (9): SSU72, PSPN, GPX4, PFKP, LNPEP, MAK, VEGFA, NR5A2, IRF7
Column: CPT-118-1463-s002.xlsx-Table_S4-Unnamed_151

Genes (9): NSG1, MMP17, VKORC1, PLA2G2F, GRB10, PTK2, LRP5, ITGA2B, TAF1B
Column: CPT-118-1463-s002.xlsx-Table_S4-Unnamed_152

Genes (9): LRP6, PTK6, OPA3, IVD, GRIK1, TBX19, ZWINT, PNP, NFATC2
Column: CPT-118-1463-s002.xlsx-Table_S4-Unnamed_153

Genes (8): RBX1, ME1, TFDP1, JADE1, NME7, OTUD6A, GRIN2D, PRDX6
Column: CPT-118-1463-s002.xlsx-Table_S4-Unnamed_154

Genes (8): PYCR2, PBX1, TIMP1, JUN, RCSD1, MYL9, GRK5, NODAL
Column: CPT-118-1463-s002.xlsx-Table_S4-Unnamed_155

Genes (8): PEX5L, PYGB, RET, NOS2, MYO18A, GRM2, JUP, TMEM14B
Column: CPT-118-1463-s002.xlsx-Table_S4-Unnamed_156

Genes (8): PYGL, MZF1, TRMT44, NOTCH1, PGAP1, GRM6, RUNX2, KAT2B
Column: CPT-118-1463-s002.xlsx-Table_S4-Unnamed_157

Genes (8): PIGR, SEC23A, KCMF1, PYGM, NQO1, GRM7, UBB, NFATC2
Column: CPT-118-1463-s002.xlsx-Table_S4-Unnamed_158

Genes (8): KLF2, QDPR, SEC24A, PIGV, NR3C1, NRG1, GRM8, ZNRF3
Column: CPT-118-1463-s002.xlsx-Table_S4-Unnamed_159

Genes (8): SERPINE1, QPRT, ZWINT, L2HGDH, PIK3R3, NRTN, GSK3B, OTOF
Column: CPT-118-1463-s002.xlsx-Table_S4-Unnamed_160

Genes (7): GSTP1, PLA2G2F, P2RX7, PIK3R2, SDHA, SLC2A4, LAS1L
Column: CPT-118-1463-s002.xlsx-Table_S4-Unnamed_161

Genes (7): SMAD1, HADH, PKP2, SLC26A4, PLD1, LDHA, PARP1
Column: CPT-118-1463-s002.xlsx-Table_S4-Unnamed_162

Genes (7): SMAD2, POU2F1, SLC35A1, PDGFA, HBEGF, PLEC, LEF1
Column: CPT-118-1463-s002.xlsx-Table_S4-Unnamed_163

Genes (7): SMS, PLS3, PDGFB, LEP, PPID, HCAR2, SLC35A3
Column: CPT-118-1463-s002.xlsx-Table_S4-Unnamed_164

Genes (7): HK1, PDIA6, LMNA, SLC9A1, PRDX6, SPRED1, PLXNA2
Column: CPT-118-1463-s002.xlsx-Table_S4-Unnamed_165

Genes (7): POGK, PHGDH, SRC, PRKCZ, HK3, LRP1B, SREBF2
Column: CPT-118-1463-s002.xlsx-Table_S4-Unnamed_166

Genes (7): HMGA1, POU2F1, LTC4S, PTK2B, TAPBP, TM7SF2, PIK3R2
Column: CPT-118-1463-s002.xlsx-Table_S4-Unnamed_167

Genes (7): TUBA8, PTK6, PIK3R3, MAP1LC3A, TFPI, PPARG, HNF4A
Column: CPT-118-1463-s002.xlsx-Table_S4-Unnamed_168

Genes (7): TMEM132B, HRH1, METTL2B, PTPN2, PKM, UGCG, PPM1K
Column: CPT-118-1463-s002.xlsx-Table_S4-Unnamed_169

Genes (7): TNFRSF11A, HSD17B1, UPP1, PRDM2, PLA2G2F, PTPRE, MGST3
Column: CPT-118-1463-s002.xlsx-Table_S4-Unnamed_170

Genes (7): UBB, HSD17B7, PRDX6, VDR, POU2F1, MOB2, SEC23A
Column: CPT-118-1463-s002.xlsx-Table_S4-Unnamed_171

Genes (6): HSPA2, UBC, MPZL1, PPARG, PRPF38B, SEC24A
Column: CPT-118-1463-s002.xlsx-Table_S4-Unnamed_172

Genes (6): MRPL24, SERPINE1, PRR11, VDR, PRDX6, ICOS
Column: CPT-118-1463-s002.xlsx-Table_S4-Unnamed_173

Genes (6): ICOSLG, VEGFA, PRKCZ, MYO1D, SFTPB, PTGS2
Column: CPT-118-1463-s002.xlsx-Table_S4-Unnamed_174

Genes (6): PSPN, NFATC2, SIN3B, IGF1, RAP1A, YES1
Column: CPT-118-1463-s002.xlsx-Table_S4-Unnamed_175

Genes (6): IGF1R, ZNF43, RAPH1, SMAD3, PTGS2, NME7
Column: CPT-118-1463-s002.xlsx-Table_S4-Unnamed_176

Genes (5): PTK2, TAPBP, RASAL2, NOG, IGF2
Column: CPT-118-1463-s002.xlsx-Table_S4-Unnamed_177

Genes (5): IKBKB, NOL9, RBMS3, TIMP1, RASAL2
Column: CPT-118-1463-s002.xlsx-Table_S4-Unnamed_178

Genes (5): IKBKG, OSBPL2, UBB, RBP1, RCSD1
Column: CPT-118-1463-s002.xlsx-Table_S4-Unnamed_179

Genes (5): UBC, IL10, RFXANK, RET, P4HB
Column: CPT-118-1463-s002.xlsx-Table_S4-Unnamed_180

Genes (5): WNT1, IL1A, SAMD11, PHACTR4, SDC2
Column: CPT-118-1463-s002.xlsx-Table_S4-Unnamed_182

Genes (5): PLEKHA5, WNT10B, SAMM50, SERPINE1, IL1RN
Column: CPT-118-1463-s002.xlsx-Table_S4-Unnamed_183

Genes (5): SLC9A1, WNT11, SFRP1, PLOD2, IL2RB
Column: CPT-118-1463-s002.xlsx-Table_S4-Unnamed_184

Genes (5): SNAP25, WNT4, IL4R, SLC19A2, PLOD3
Column: CPT-118-1463-s002.xlsx-Table_S4-Unnamed_185

Genes (5): PLXNA2, SRC, YES1, ILK, SLC24A4
Column: CPT-118-1463-s002.xlsx-Table_S4-Unnamed_186

Genes (5): ZNRF3, POU2F1, SWSAP1, SMAD1, INHBA
Column: CPT-118-1463-s002.xlsx-Table_S4-Unnamed_187

Genes (1209): PRNP, HGF, MMP16, DAPK1, HDAC2, TNNC1, CTSS, CDC25A, PGR, ATIC, GABRA5, RARRES1, TAOK3, F10, PRKAG2, HRH1, MAPK11, CCKBR, CALM3, SLC25A6, GABRP, PRKAA1, GPR119, CAMK4, RARG, GRM6, RBP1, CLK3, LATS1, PLIN1, TNK2, OPRD1, ACVR2B, RAF1, BAD, CSF1R, CHRM1, SLC22A8, GABRR1, KCND3, FNTA, SCN4A, MKNK1, ITGAL, FGR, ACACA, MDH2, TBK1, WEE2, HINT1, EZH2, TNNI3K, ACAA1, LTB4R2, SLC25A5, CELA1, TGFBR2, ANXA1, VKORC1, ADRA2B, RARA, ADORA2A, SLC29A1, CACNB4, SCN10A, STK36, POLE4, NR3C2, PIK3C2B, SLC18A1, ALK, NTRK3, NFKB2, RPS6KA6, NCOA2, HSPA8, FPGS, STK11, TLR4, KCNN1, IRAK3, LCN1, CDK1, PRKAR1A, AKR1C1, TBXA2R, POLE3, HTR3B, CHRNA7, CYP3A4, PRKDC, HTR3D, PTPRE, POLE, DRD3, TNIK, HTR3C, CAMK2G, SRMS, PTGES, FOLR1, PTPRF, NNMT, DLK1, ADRA2A, CACNG2, HDAC3, PLK4, PGD, ALOX5, KDM1A, PRKCE, ADRA1A, AVPR1A, PDE2A, NNT, LTF, MAP3K12, AXL, EDNRA, EGFR, NR0B1, DPYD, HNMT, PARP2, HDAC5, LPO, NUAK1, PIP5K1C, ACE2, RIOK3, CDKL3, IKBKE, NOD1, SLC15A2, TUBB, CLK2, PIM2, RET, SCN1B, MAP4K5, MMP2, DDR1, UGT3A1, MTOR, SIRT5, BRDT, AURKB, CACNA1H, ALOX5AP, CLCNKA, TUBB4B, CSNK1A1L, SLC22A7, TAOK2, IGF1R, HDAC11, BRAF, CSNK1G2, AR, RXRA, TF, ADORA1, PTGER4, FLT1, HTR2A, CTSG, GRIN1, PDE8B, IGFBP3, CAMK1G, GRIN2A, RIOK2, GPER1, CAPN2, QPRT, KCNMB4, MAP3K2, CYP1A2, AURKA, STK17A, NQO2, CDK11A, RPS6KA4, S1PR3, HTR1A, CSN3, GRM1, EHMT1, CHRNA4, MAP3K13, KCNN2, NEK3, KCNMB1, PCCB, MMP12, STK38, CCNB1, SCN3B, CA7, P2RY1, ATP6V1C1, PLA2G4A, MAP4, LYN, BMPR1B, CSNK1D, HTR7, HNF4A, AKR1D1, APAF1, GABRA3, DNMT1, HDAC4, QPCT, OPRM1, GAK, CYP2B6, HKDC1, NEK5, HRH4, GART, KCNJ2, SCN11A, IL1R1, ABCC8, RXRB, GRIN2B, CCND1, PTGER1, IL1B, TRPA1, ASMT, KCNK1, CHRNA9, CAMKK2, MARK3, JAK2, GABRA4, ALOX15B, CACNA1F, CACNA1E, ATP6V1A, NLK, FER, CDK11B, NFE2L2, LHCGR, SCN2A, CASP5, CFTR, CISD1, PTPRS, ACVR1, SOD1, IL3, DRD4, PPAT, KLKB1, PAK6, BIRC5, BCL2, MAP2, HIBCH, IRF3, LIMK2, PDE3B, RARB, FOLR3, HM13, S1PR2, ESRRG, RNASE3, EPHA3, MAPK9, MPL, PLCG1, ELANE, NEK6, HTT, PRKCD, CIT, SLC22A11, CAMK2A, BRSK1, PIK3CD, GNRHR, NIM1K, CDK6, MAPK12, STK17B, TEC, TOP2B, MATK, PARP3, B2M, CTSB, ATOX1, MAP3K8, CHUK, PPARD, CAMK1D, ALDH2, GRIK2, CNGB3, MAPK7, DUSP1, EPHA6, PDE1B, SLC6A13, ORM1, PLD1, CDK7, CACNA2D2, CALR, GALR3, PDE11A, LCK, CDK18, GRIK1, SLC6A11, HIF1A, JAK3, CNGA2, CHRM3, DRD1, ALB, ST14, DHODH, HTR1B, DCLK2, KCNK2, ADRB1, STAT5A, EPHB1, HDAC1, KCNH1, CTSL, PON1, RIPK4, MMP8, TYK2, WEE1, EPX, MINK1, BMP2K, PEPD, CDK9, KISS1R, CHRM4, S100A2, NISCH, GPRC5A, PRSS1, RGS19, GRIA1, RPS6KA5, ULK1, PRKAA2, F11, PYGM, EPHA2, HIPK4, HSD11B1, ALPP, HCK, HSD11B2, NEK7, MAP3K11, STK24, SYK, CEBPB, MCL1, KCNMB3, PIK3R3, MYO3A, CLCNKB, FLT4, SRD5A3, PTK2, PC, UGCG, BCL2L2, UBE2N, ADH1B, ATG4B, SNRK, TYMS, GABRB3, CACNA2D1, LTK, MAP4K4, CYP26A1, CACNG4, BGLAP, ALPI, KCNMB2, SLC12A3, CYP17A1, SSTR1, AKT1, KLK3, CDK15, ORM2, GRIA2, SRPK2, HMGCR, MAPKAPK5, RELB, CXCR1, CA4, P2RX3, ACY1, PLAT, PDE5A, EIF2AK1, ULK3, CES2, EPHA7, SMPD1, COQ8A, ESRRA, ETFDH, ABL1, TNK1, MAOB, NTS, P2RY10, AAK1, PTPN4, EBP, MPG, RIC3, DCLK3, RELA, P4HA1, PDGFRA, PTGER3, DCK, MMP13, ABCC9, TRDMT1, CACNB2, SLC12A1, DCLK1, MAP3K1, PRKCZ, CHRNA2, FGFR1, AKR1B1, MAP2K2, HSD17B2, TLK2, OBP2A, ERBB2, AVPR2, CASP3, ADRB3, TRPM6, KCNJ14, PDE3A, TUBA4A, CHRNB2, DAGLA, TERT, CA5A, DRD5, TESK1, MAPK1, FGF1, NOS3, MMP3, ESRRB, HOXA10, CNGA1, DYRK1A, ACLY, DAPK3, GABRA1, PCCA, NTRK2, GSK3B, GLRB, SRPK3, SCN2B, PIK3CG, ADAM28, IL15, XIAP, TSPO, IL5, SI, DNMT3A, CRYZ, CYP1B1, TOP1, NPY5R, ADORA2B, STK16, PRKCG, RYR2, EPHA8, EEF2K, MAOA, CACNA1S, MAP2K4, MET, BDKRB1, MAPK3, ABL2, BRS3, CYCS, JAK1, MAPK10, NR5A1, P2RX6, SLC19A1, LTA4H, RORA, ATP1A1, CACNG7, PIM1, TLK1, CSNK2A2, HTR2B, ROCK1, GPBAR1, TAS2R16, CCNA2, SAE1, CYP19A1, PRKG1, CYSLTR2, ATP5F1A, ALDH5A1, MAPK6, NOS2, HSD17B1, CA6, SGK3, HEXB, CYP26C1, SIGMAR1, HRH3, MAP2K1, P2RY13, ADRA2C, ITGA4, APP, PRPF4, GANC, AMY2A, NUAK2, CSNK1A1, KDR, PCNA, SF3B3, DUSP3, GRIA3, ATP6V1B2, HUNK, CDC42, CDK17, GRM7, TRAP1, CCR2, LIMK1, HRH2, F13A1, SLC47A1, CA5B, KCNN4, MKNK2, TUBB1, C1S, POLE2, CA9, AOC3, NR1I2, NEK1, LPCAT1, EIF4G1, ALPL, NR3C1, GABRG1, SMO, MAP3K10, EPHB2, KCNJ3, TAOK1, CHRNA10, GFER, CAMK2D, FAAH, S1PR5, PLAUR, INSRR, GLRA3, PKN2, HDAC9, EPHA4, GPT, RAC1, HTR6, PDE4C, HLCS, PAH, ACVR2A, CA1, PLIN5, RPS6KA3, CACNG8, MTNR1B, ITGAV, CCL2, RGS16, CDK5, CSNK2B, PRKACB, SERPING1, SENP1, OPRL1, RIOK1, FXN, LRP2, SIK2, GRK4, ADRB2, ITGB3, ANKK1, PHOSPHO1, GABRE, FRK, ATR, PRKD3, PKN1, CACNG3, OXSR1, SCN7A, GGPS1, KCNJ8, ADRA1D, GPT2, MAP3K3, HSD3B2, PDE1A, YES1, MMP7, CA12, DPP8, UBE2T, S1PR4, MARK1, CASP7, GRM5, TNFSF11, PLA2G2A, ADA, CLASP1, CYSLTR1, GPR35, SIK1, CDC42BPB, PTPN6, RIPK1, NEK11, PDE7A, CSNK1G3, CDC42BPG, DYRK2, PIK3CA, ERBB3, SBK1, PTPN2, MAP2K5, LPAR4, EPHA5, TEK, PDGFD, SSTR4, BECN1, OPRK1, AURKC, CSNK2A1, CNR2, PHB2, PDE4B, CA14, MMP9, KCNJ1, TDP2, CLCN7, GSS, MGLL, SCN1A, KPNA2, MYLK2, CDK8, LDHA, KCNJ15, HTR3A, MUSK, KCNMA1, STK3, MAP4K3, PDE8A, DIO1, P2RY14, CACNA1G, PLK2, TUBE1, PRKCQ, PDE4D, NPEPPS, INSR, GRIN2C, PRKACA, FGFR4, GABRB2, NEK2, SLC5A4, MAP3K15, GRK1, SLC6A3, ADRA1B, BMX, PTPN11, CYP21A2, POLA1, FBP1, PDE6C, PIP4K2B, MELK, KIT, ITGA2B, IRAK4, CDKL5, MTNR1A, SRD5A1, BCL2L2-PABPN1, ITK, NCF1, ACSL1, SSTR2, STK39, PIK3CB, TNNC2, NOS1, CHEK2, PYGB, LIPE, ALDH1A1, PGRMC1, ALPG, KCNJ11, CALM1, CDKL1, LPA, PIM3, MAPKAPK2, MPI, MERTK, TMEM97, EPHB4, CAMK1, OXTR, RBP4, MAST1, SBK3, TTK, AKR1C3, FPR2, AVPR1B, HIPK3, CHRNA6, EPHB3, CYP26B1, GLRA1, ROS1, ABCG2, SAT1, BACE1, GRM2, CYP2C9, DPP4, KCNH7, CYP2C19, CA2, ACSL4, CNR1, PPARA, PRP4K, IL2, MAPK8IP1, GABRA2, SHBG, GRIN2D, BST1, PRKG2, CHRM2, PAK1, SLK, SH2B3, GSK3A, NPY4R, ADCY1, GGT1, SGK1, MAK, KDM3A, RORB, LTB4R, PIP5K1A, CSK, ALDH1A2, GABRQ, TRPM8, TRPV4, PLK3, FGFR3, PDPK1, PTPN7, STK10, HSP90B1, PDK3, CACNA2D3, TACR1, MYLK4, CLCN6, TYRO3, PIK3R1, CHIT1, CDK16, KDM4C, CCNT1, PHKG1, DCLRE1C, NPBWR1, PLAU, KCNH6, RPS6KA1, STK26, NAMPT, EIF3F, SCN5A, PHKG2, PPARGC1B, MARK4, PRKD2, MYO3B, SLC22A6, STK35, MMP14, A2M, TSSK1B, PDE4A, MYC, GPD1, ENPP1, RPS6KA2, TRPV1, CACNA1C, P2RX4, NCOA3, PIK3C2G, NQO1, PRKAB2, ZAP70, GABRA6, HCAR3, DDR2, PKIA, S100A1, UGT1A9, REL, ADH1A, CBR1, CSNK1G1, APOB, INCENP, HTR2C, CRBN, HTR1E, NOD2, PDE9A, SLC6A4, P2RY2, TUBD1, CA3, PAK4, PKMYT1, SLC28A2, RUVBL2, PDE6B, FOLR2, PDK4, DAPK2, PTP4A3, CDH5, S1PR1, MAPK15, ODC1, KCNJ10, TGFBR1, ROCK2, ACHE, CLK1, P2RX1, MYLK, FKBP1B, CPT2, CAMK2B, CHRNA1, CAT, NEU2, CDK13, BCR, GSTP1, PRKAG3, TLR9, DMPK, CHEK1, PMM2, MCOLN3, MAPK4, CYP2A13, FGF2, ESR1, SLC46A1, MCCC2, MAPK14, CCND3, CDK19, ERBB4, FAP, KCNN3, P2RY11, STK38L, SDHA, CEL, SIK3, GRK7, SCN8A, PTGDR2, TOP1MT, HTR3E, CCNE1, HTR1F, NEK9, CACNG5, GANAB, PSG5, CASK, RGS7, CACNA1D, PRKCH, MAP4K1, CDK4, MARK2, ABCC5, MAPK13, FES, EPHA1, SLC29A4, ACSS2, CDC42BPA, PDGFRB, PADI4, HTR1D, CACNG6, STAT5B, POLB, SERPINE1, KCNA5, CALM2, EIF2AK2, CDK14, BLK, CASP4, NR2C2, STK25, CAMKK1, RPS6KB1, GABRB1, LPAR6, PDE10A, RHBDF2, PIK3R2, SENP8, POLA2, AHR, HDAC7, CPT1A, STK32C, EDNRB, LDHB, ESR2, P2RY8, KDM6B, AOX1, CDC25B, MST1R, CACNA1B, TXK, PTPN1, HPRT1, STAT1, GRIK3, PRKX, RRM2, RGS8, LRRK2, PRKAG1, KCNJ4, S100P, NCOA1, MAP2K6, PI4KB, NEK4, VRK2, GABRG3, NOMO1, POMC, DSTYK, KCNJ12, P2RY12, ASPG, ACADSB, CHRNB4, HTR5A, ADAMTS5, FKBP5, ATP4B, PAK3, ADORA3, CYP11B1, HSP90AA1, DPP7, CACNB3, VEGFA, S100B, PIK3C3, SRD5A2, CLK4, DRD2, PRKAB1, SRC, CMPK1, DDAH1, ABCA1, NR4A3, BTK, IDH3A, MAP3K7, HDAC8, SULT2B1, BCL2L11, CREB1, IMPDH1, MAP3K19, STAT3, OGDH, TAAR1, CNGA3, STK33, UGT1A1, IKBKB, RRM2B, PIP4K2C, P2RX2, CSNK1E, PRKCI, GRIK5, MAP3K6, PDE6A, GABRG2, HCRTR2, MGAM, SLC6A12, PTS, MAPK8, NTRK1, TIE1, NLRP1, GRIK4, UTS2R, SLC15A1, SLC25A4, GABRD, CACNA2D4, SRPK1, SCN4B, CASP1, CPT1B, HCRTR1, PLA2G2E, IRAK1, ACE, SCN9A, MAP3K9, GRM4, CDK2, P2RX7, HK1, BARD1, FDPS, BCL2L1, ULK2, BRSK2, HIPK1, ERN1, HSPA2, ADK, DLAT, KCNK6, P2RY4, GRIN3B, CDKL2, PTGIR, DHFR, HSP90AB1, PTGS1, TLR8, AKT3, CACNA1I, CHRNA3, SLC18A2, DAGLB, LATS2, LPCAT2, AQP1, PRKD1, PTGER2, ACVR1B, CHRM5, MAP2K3, MCCC1, GRIN3A, MAP3K4, SFRP4, FYN, CACNB1, CASP9, IDE, GLRA2, HDAC6, HSPB1, PRKCA, AKR1C2, STK32A, NT5E, PLK1, TUBG1, PANX1, GGCX, KCNH2, HIPK2, PPARG, SCN3A, PRKCB, PDXK, SLC6A2, CYP11B2, CACNA1A, ALAD, PTPRC, RYR1, CPNE1, CYP27B1, PTGDR, P2RX5, BCHE, F3, RIPK2, CACNG1, MAP4K2, TPSAB1, PDE7B, PTK6, PTGFR, EIF2AK4, STK32B, SLC18A3, SENP6, HEXA, RXRG, PLCB3, SV2A, PTGS2, HDAC10, TXNRD1, GPR55, DPP9, DYRK1B, MYLK3, HSD17B3, HTR4, TTLL3, PTK2B, FABP6, PAK2, MAPT, TAC1, PDE1C, BMPR2, FLT3, UBA1, PSIP1, FGFR2
Column: CPT-118-1463-s002.xlsx-Table_S6-Unnamed_1

Genes (1559): HM13, AR, CYP26B1, INCENP, ROCK1, MKNK1, HCK, PDE3B, PPID, ABCC8, SLC18A1, PDE9A, SLC22A8, HSPA4, SIRT1, CACNG3, FKBP5, SCN5A, PDE4C, PDPK1, FNTB, PRKAB2, SLC12A5, GABRR1, DUSP1, TNNI3K, SCN7A, RGS19, YES1, RPS6KA5, SLC29A1, CDC25A, COX5A, TXK, KDM6B, PHB2, SSTR2, CYP11B1, GRM1, GABRA1, GNAO1, CACNG5, CA2, P2RY12, SRPK2, MYLK, BRS3, HDAC7, TPO, CSK, RIC3, RYR1, COX7C, SLC47A1, CHRM2, PSG5, NPY1R, FASN, PIK3CA, EP300, DDC, P2RY11, PIM2, FOS, FECH, RARG, KCNJ2, LPL, EPHA1, CSF1R, LRP2, PARP3, MAP3K12, PRP4K, KDM4E, DYRK1B, CRBN, DAPK1, PDE1B, PTPN2, PAK2, GAA, USP14, ULK1, NR3C2, FFAR4, PARP1, ABCA1, CISD1, FGFR1, ARF1, ACAT1, STAT5A, TNK1, KCNC3, PLOD1, PADI4, KCNMB2, MAP4K2, NNT, TXN, KCND2, RPL3, CRYZ, GABRG2, TTK, PRKAA1, PI4KB, PTGER2, AKR1B1, TRPV1, SRC, STK39, PRKG2, SRD5A1, KCNA10, CACNA1B, CDK7, EEF1A1, GRM5, TPSAB1, LPAR3, ADORA2B, PARP2, NOX1, AURKB, GABRA6, EPAS1, CDK2, PTGER1, CACNA1S, NUAK2, CACNB2, QPRT, CCKBR, IL15, NUAK1, TUBE1, SRPK1, ACY1, RUVBL2, NR5A1, TUBA4A, MYLK3, COX7A1, ATF7, PDE7B, MAP2K2, AKR1C1, HTR3D, PGRMC1, MPO, TNIK, PDK1, SLC6A1, KCNK3, KCNH7, TGFBR1, PTPRS, MAPK9, EIF2AK2, MAP4K1, CDH5, CAPN2, STAT1, HTR1F, TNNC1, HPGDS, ABCC5, DCLK1, KCNG2, DYRK2, STK38L, GRIN3A, GABRA4, DDR1, BRDT, HIBCH, DRD5, BCL2L2, KAT2B, TNK2, HIPK4, CHIT1, BCL2, PLAUR, NGF, UBE2N, RIPK4, DLAT, PRKAB1, TAOK1, MTNR1A, ABCC1, ESRRG, RNASE3, CYP2C9, HCRTR2, KCNA2, STAT3, CAPN1, CREB1, CCNA2, RELB, GRM3, COX6A2, GRK1, PTAFR, FGFR3, CLCN7, ETFDH, RRM2, PPIA, F11, NOS3, TNFSF10, P3H3, SLC22A12, PAPPA, KHSRP, ORM2, ATP1A1, CDC42BPA, HUNK, GART, BARD1, GLRB, HDAC4, AKR1D1, HOXA10, RAD51, ITGAL, PDXK, HSPH1, TLR7, PTPRF, ITGA4, KCNS3, MARK3, INSR, TRAP1, S100A10, MAPT, REL, P2RX4, BCR, BMPR2, KCNB1, AOX1, GABBR2, GSTP1, ADRA2B, CATSPER1, APAF1, UGCG, TRPM8, CDK17, ALAD, HTR1A, LATS1, B2M, CACNA1I, SLC28A2, TUBA3D, CAMK2D, FABP1, CACNA1H, EPHA6, SLC22A7, NR0B1, SCNN1A, ADORA1, SMO, NUDC, MAP3K19, S1PR4, ACADSB, ADRB3, PHOSPHO1, CA7, FDPS, SYK, NPY5R, IL5, TOP2B, FABP6, TBK1, EPHB2, DNMT3A, KCNMB4, CETP, APP, SLC18A2, EPX, KDM3A, STK3, TMLHE, STK25, DRD1, GGPS1, AKR1B10, ALDH3A2, PRKG1, KCNJ15, TTLL3, NPY2R, ST14, DAGLB, PTGDR2, KCNG3, ATF2, FOLR3, EPHB4, HTR1D, ACSL1, KCND1, EPHA7, P3H2, RXRA, MUSK, ATP4A, ERN1, TPM1, ALPI, SLC22A6, HDAC3, ATIC, DCK, ABCC9, CACNA1A, HTR7, COQ8A, HRH1, GRIN2D, FFAR1, FPGS, CAD, KCNF1, CLCN3, PYGB, PLA2G1B, DDAH1, P2RX3, CLEC14A, GABRA3, EGLN1, P2RY13, LTF, CYP1B1, CLK4, KCNN3, CYTH2, KCNQ2, XBP1, SLC19A1, MPL, TUBG1, RAC1, HCAR2, TXNRD1, SSTR5, SLC18A3, HTR3C, STAT5B, SLC5A4, TLR9, BCHE, ERBB3, P4HA1, EHMT1, LRRK2, PPAT, STK33, ESRRB, PKMYT1, KPNA2, GAK, FGF2, TK1, PRKACB, KCNC4, HIPK2, KLK3, RPL10L, TAS2R16, HNRNPK, APLNR, ADK, LPA, PTPN11, PTPRC, PRSS1, HTR6, KCNA1, PANX1, ULK3, GANAB, HRH4, ADRA1B, LPCAT1, S1PR1, UTS2R, CACNA2D2, TGM2, APOB, EGFR, CYCS, PDE1C, MAST1, SLK, GAST, FER, MMP16, NPPB, CYP26A1, MAPK7, PLG, SLC6A3, LTA4H, SRD5A2, TDP2, LIMK1, EPHA8, P4HTM, CREBBP, HTT, IGF1R, COX6C, IKBKB, CDK8, CSNK1A1, HSD17B2, UBA1, RSL24D1, SPIRE2, KCNA4, RGS7, P2RX5, CCR5, GANC, CBR1, NOS1, ITGB3, BMPR1B, ATR, PIK3R1, GPRC5A, FPR1, NOS2, PSMB1, CDK14, KCNH2, GRM7, CYP2B6, CLCNKA, GPER1, WEE2, MAP2, HPRT1, SHH, ALPG, TAC1, RPS6KA3, KLF5, KCNH6, FKBP1A, PKN1, HSD3B1, DCLK3, TRPV4, MCOLN3, DUSP3, PRKCG, AKT3, AVPR2, RYR2, NAE1, NEK5, ALPL, MAP3K9, ITGA5, PNLIP, SCNN1D, CASP5, GRK7, IKBKE, TERT, BACE1, NR1I2, ALB, S100A1, RPS6KA4, MAP4K5, RET, KLK5, IRAK3, NEDD8, AQP9, MAP4, REN, RPL26L1, KCNE4, KIF11, EEF2K, MMP25, DSTYK, LDHB, CLK2, PTGS1, PRKAG1, CDC42, CSNK2B, SLC12A1, HTR5A, MAPK8IP1, LPAR4, CTSS, MMP9, GABRE, GPT, MYO3B, CCKAR, DPP7, MDH2, BIRC5, GRIN3B, MTR, TYRO3, BST1, KCNB2, CACNA1D, SLC15A1, YWHAH, P3H1, MAPK10, MAOB, UGT1A1, GRM8, TRPM6, CNR1, CES1, CELA1, MMUT, COX8A, CNGA1, MCL1, CHRNA9, DPP8, CYP2A6, PLOD3, NQO1, PPARA, STK36, ERBB4, SMPD1, CTSL, FBP1, SLCO1B1, ERBB2, LCN1, PTK6, P2RX7, DPEP1, RPL37, COX5B, TPM4, OGFOD1, NNMT, PIP4K2C, PDE6C, MAP2K6, FXN, PIKFYVE, GABRG1, CACNG2, CSNK1G2, SLC29A4, ACSL4, TLR4, BRAF, ROS1, MAP4K3, PDGFD, KCNV1, NR2E3, RPL23A, PSIP1, SLC6A12, TACR1, HIPK3, P2RY1, NFKB2, FBXO41, PTK2B, GALR3, PAH, NOD1, PIM3, PTK2, PIP5K1C, OGFOD2, C1S, YWHAQ, MPI, SLC19A2, GRIA2, MAPKAPK2, KCNH1, S100A12, NR3C1, TNFSF11, ZAP70, PLK3, PLK1, IDO1, CCND3, CSNK1G1, CXCR2, FLT1, P2RY2, HDAC1, P2RX6, EIF3F, PC, PCCA, GPR119, CA3, RORA, NCOA2, CCR2, KCNA6, TAAR1, QPCT, ALK, TAOK2, UGT1A9, SULT2B1, KCNQ4, MMP8, SCN2B, MAPK12, PKN2, CAMK4, PON1, CYP2E1, NOD2, CHRNA2, FAAH, CACNG1, PTPN6, MARK2, POLE, CFTR, TBXAS1, SRPK3, GABRB1, JAK3, EBP, CACNG6, PDE6A, OBP2A, F2, RBP1, CDK19, PHYH, MAP3K10, IGFBP3, HDAC9, ATG4B, CDK1, UCHL1, P2RX1, WEE1, AURKA, CHURC1-FNTB, HKDC1, GABRB3, CAMK1D, CYP11B2, CHRM1, P2RY4, ALDH1A1, CACNA1C, F3, CALR, MGAM, EIF2AK1, KCNK6, MAP4K4, IMPDH1, ADAM28, ARRB1, PLA2G2E, ADH1B, CTSB, PHKG1, PRKX, POLA1, PTPN4, NISCH, THRA, PRKCQ, PLCB3, EIF4G1, MMP7, ABAT, PGD, NOMO1, ITGAV, PDE3A, GRIA1, TACR3, EPHA3, KCNV2, CSNK2A2, RXRB, ACVR2B, SIRT5, PCNA, ADRA2A, PTPN5, DIO1, LPCAT2, RPS6KA1, ABL1, CYP51A1, AKR1C3, CATSPER3, CASP1, KCNC2, ACE, KDM1A, CSNK1D, PIK3C2G, S100A2, PTGFR, RRM2B, PTGDR, GABRA2, KCNQ5, PAK3, INHA, KCNQ1, PLIN5, CYP3A43, AGTR1, HCRTR1, PRPF4, KCNH4, MYC, FOLH1, LCK, TLR8, GPR87, IRAK4, HTR3E, CACNB3, LTB4R2, SLC22A11, CNR2, GRM2, RPL15, HNMT, POLE3, CHRNA6, RPL8, MAPK4, HDAC11, PDE8A, MAP3K3, SHBG, GRM6, NTRK3, KDM4A, MST1R, PRKCA, PVR, GSS, HIF1A, MAP2K5, CLK1, SCN9A, CYP3A5, ATP1A3, KCNJ4, CLK3, KCNAB2, PLK2, LPAR1, KCNMA1, FGFR2, ALDH1A2, SCNN1B, SLC6A13, KRT12, NCOA3, PDE6B, MCCC1, BECN1, PSMB5, RGS8, CHRNA4, HTR1E, TUBB4B, CA9, CHEK2, HDAC8, MAP3K11, NCOR2, MMAA, MKNK2, IDE, CCND1, PTGIS, LIPE, YWHAE, FES, PDE10A, STK17A, ADORA2A, NAMPT, ATP12A, DCLRE1C, DBH, HMGCR, PDK2, KCNJ8, MYLK4, TPM3, MAP2K4, GSK3A, TEC, MYLK2, ANXA1, TUBB3, SI, KCNC1, ANO1, XIAP, RAF1, LTK, MAP3K1, UBA3, PTGS2, GABRA5, PMM2, GRK4, CA5B, INSRR, BTK, PDE11A, SCN8A, TRPA1, MCHR1, MYO3A, CYP21A2, PRKD1, F13A1, GRIN2B, CA5A, IL3, MATK, PIP4K2B, PTPRE, S1PR2, AXL, KAT5, MCCC2, CALM2, CACNG8, SLC19A3, GRIN2A, HSD11B2, TSPO, IRF3, S100A13, KCNK1, PIP5K1A, GABBR1, KCNE2, DNMT3B, SH2B3, EPHA4, ODC1, PTGIR, PLAU, ABL2, KCNJ12, GPT2, XDH, IL1R1, BMP2K, SCN1B, GPR35, CHRM5, SIK1, HDAC2, CEL, RPL23, MAK, CHRNB4, HSP90AB1, GUCY2D, DMPK, GRIK3, SGK1, FGFR4, EGLN3, DAPK2, CHRM3, ABCG2, NR2F2, KDM4C, PTGER3, CYP2C19, HEXA, IRAK1, SUCLG2, CDC42BPG, PLCG1, FPR2, RIOK2, CAT, HDAC5, MERTK, KCNQ3, MDM2, CAMK2A, ITGA2B, CDK4, HDAC6, ACVR1, KCND3, PRKCZ, FURIN, CYSLTR1, MET, SIK2, CACNA2D4, EDNRA, LATS2, HK1, ACVR2A, EHMT2, CCNE1, RHBDF2, HLCS, NR4A3, NPY4R, DIABLO, NR2C2, ALDH5A1, SLC46A1, RPL11, MAPK14, HTR3B, CDK18, FLT3, UBE2T, LTC4S, CNGA3, SBK1, GLRA1, HSPB1, CASP7, GCLM, KCNJ11, SLC6A4, ATP5ME, LHCGR, EPHA2, MMP3, KCNG1, NTS, CPT1B, CYB5B, ADORA3, KCNH8, MLNR, S100P, MMP14, LINC02210-CRHR1, MARK4, AHR, CRHBP, TLK1, STK35, COX7B, EIF2B2, FNTA, GLRA3, HTR2B, ALKBH3, PCCB, ADA, SOD1, MAPK3, ITK, ADRB2, CES2, CTDSP1, FRK, LYN, NR1H4, HSP90AA1, MGLL, CD55, CPT2, NIM1K, ESR1, KCNG4, PTPN7, SLC2A1, MAPK1, MAP2K3, VEGFA, ACSS2, HSD11B1, CA1, CYSLTR2, ACTA2, CHRM4, MAP3K8, NTSR1, BBOX1, ADRA1D, GRIK1, RXRG, SRMS, CTNNB1, RARRES1, CYP26C1, MAP3K7, PRKAG3, SLC6A2, CASP4, HNF4A, VRK2, PDE4D, AVPR1A, KCNN2, MELK, HINT1, MAP2K1, CNGB3, SV2A, MTRR, HSPA2, PDE1A, FGB, HTR3A, STK10, SDHA, CACNA2D1, FAP, ELANE, ADRA2C, SENP8, HRH3, TUBB, PRNP, KLKB1, SLC15A2, TBXA2R, JAK2, SSTR4, GRIK4, PRKACA, OGDH, POLE4, KCNMB3, PPARG, SAT1, RARA, A2M, PRKD3, TUBA3C, RELA, MTOR, ACAA1, CDK11A, HSD3B2, CHRNA10, SLC12A3, BRSK1, ALDH2, KCNJ14, CYP3A7, ATP1A2, PDE8B, SBK3, ENPP1, MAPK11, CAMK1, SCN1A, KCNA5, KCNA3, FLT4, CAMKK1, CACNA2D3, HGF, IL1B, PLA2G4A, GRIK2, CASP9, SOAT1, PRKCB, DDR2, NTSR2, YWHAB, CCL2, BAD, ALPP, PTP4A3, CYP17A1, FOLR1, ASMT, DRD3, ORM1, GRIN1, SSTR3, AURKC, HSD17B3, HCAR3, COMT, PAK6, SRD5A3, PDK3, TSSK1B, ADAMTS5, RORC, RBP4, PCYT1B, MAPK8, CHRNA3, CHRNA1, HSPE1, SMAD3, CTSK, SPHK1, NPC1L1, TIE1, ANPEP, PLOD2, GFER, CDC42BPB, NTRK2, GSTZ1, SF3B3, CDKL5, CACNG4, SAE1, GRM4, FYN, VKORC1, PLIN1, MAP3K15, CASK, NEK6, STK16, TYMS, GABRD, ASPG, TLK2, GLRA2, PAM, KCNJ10, MAPKAPK5, RIOK1, DHFR, KCNAB1, PNP, BMX, SLC25A6, PLD1, GABRG3, MAPK6, SGK3, ATP6V1B2, NR1I3, ALOX15, PTGER4, NR1H3, P4HB, CDK13, PDE4B, HIPK1, CLCN6, CASR, CA14, ACTA1, ABCB1, OPRL1, ATP5F1A, IL2, HTR2C, RRM1, GABRP, SCN3A, ATP6V1C1, PRKCH, KDR, GRIA3, KCNN1, SCN4B, ACTB, RIOK3, ACHE, GAPDH, CIT, SIK3, PIM1, CSNK1G3, S1PR5, TOP1, SFRP4, ROCK2, LPO, MAP3K6, CALM1, CPT1A, NFKBIA, TNNC2, CDKL3, SLC25A5, SF3A3, GNRHR, DHODH, RPS6KB1, ATF6, PSMA3, PDGFRA, EIF2AK4, KCNK2, TAOK3, OPRK1, CYP2A13, P2RY10, TPD52L2, LIPF, CAMK2B, MTNR1B, PDE4A, PYGM, CPNE1, NQO2, KIT, CCNB1, ATP5F1B, CA6, OXTR, ATF1, ATP6V1A, ATP4B, PRKD2, NPEPPS, PTPN1, MAPK13, TMEM97, ATF4, SLCO1B3, F10, NLK, STK17B, EPHB1, GPD1, CDK15, RANBP1, POMC, STK11, PPARGC1B, TOP2A, STK32C, AQP1, KCNN4, PDE7A, RORB, LPAR2, GLTP, NCOA1, RARB, GPR55, MTHFR, OPRM1, TOP1MT, STK26, AOC3, ADRB1, MMP12, NEU2, VCP, NEK11, STK32A, NEK9, KCNE1, EDNRB, BRSK2, PIK3R2, CLASP1, CHRNA7, CHEK1, NR1H2, STK32B, SCN11A, KCNJ1, TUBB2A, CYP27B1, HRH2, SNRK, SLC23A1, AMY2A, MAP3K4, PLA2G2A, CASP3, EPHX2, CALM3, PSMC3, POLE2, PRKCI, FKBP1B, DCLK2, TYR, DNMT1, DYRK1A, CDK5, PDGFRB, PGR, NEK3, SENP1, CYP19A1, JAK1, DPYD, UGT3A1, YWHAZ, NEK1, MAPK15, MAP3K13, HDAC10, SCNN1G, CAMKK2, PKIA, ADRA1A, NTRK1, PRKDC, AKR1C2, STK38, MMP13, SCN10A, LIMK2, COX4I1, RIPK2, CAMK1G, BCL2L2-PABPN1, FOLR2, DAGLA, SLC7A11, CA12, PREP, KCNH5, TEK, TGFBR2, CSN3, CDKL2, NEK4, POLA2, CACNB1, LTB4R, HSD17B1, PRKCE, BLK, SENP6, PEPD, PIK3R3, FGF1, SMARCE1, P2RX2, JDP2, DMD, CDK16, SCN2A, CSNK2A1, TP53, PDK4, ATF3, PIK3C3, CACNA1G, TUBD1, PRKAG2, KCNE3, PI4K2B, DPP4, PAK4, FGR, ADCY1, MARK1, CDK11B, HTR4, SCN3B, NFATC1, TYK2, COX6B1, PRKAR1A, AVPR1B, EGLN2, CACNG7, RPL13A, DLK1, DAPK3, CYP2D6, KCNK9, SCN4A, BGLAP, DRD4, SNCA, ANKK1, PAK1, RIPK1, CDK9, MINK1, NFKB1, CHRNB2, HTR1B, TUBA1A, PDE2A, ACVR1B, KCNJ3, ATF5, ALOX5AP, ATOX1, ADH1A, PIK3CD, ACACA, NEK2, GRIK5, CEBPB, OPRD1, MAP3K2, GGCX, CXCR1, ALOX15B, TF, BCL2L1, TRDMT1, KAT6B, CACNA1E, MMACHC, TUBB1, KISS1R, CAMK2G, HEXB, NPBWR1, ACLY, GABRB2, EIF2B1, NT5E, LDHA, MAOA, NEK7, MIF, SIRT2, GSK3B, GRIN2C, STK24, POLB, CRHR1, ABHD12, CDC25B, PLAT, EPHA5, CACNB4, RGS16, GUCY1A2, CACNA1F, TESK1, SIGMAR1, ESR2, ULK2, CDKL1, PTGES, P2RY8, PIK3C2B, SSTR1, PDE5A, NCF1, SERPING1, ACE2, SULT1E1, CSNK1A1L, PPARD, BCL2L11, CYP3A4, PTS, CMPK1, HSPA8, EPHB3, DPP9, RPL19, BDKRB1, IMPDH2, HSP90B1, IDH3A, THRB, PIK3CG, LPAR6, HNRNPF, CA4, CNGA2, ACACB, JUN, KCNS1, SQLE, MPG, PHKG2, EEF1A2, KDM5D, SLC6A11, CCNT1, CSNK1E, KCNMB1, ALKBH2, S100B, KLK7, OXSR1, SERPINE1, VDR, TNF, TACR2, PRKCD, PLK4, GGT1, P2RY14, AKT1, HTR2A, VIM, ALOX5, MMP2, TPK1, CYP1A2, PRKAA2, CTSG, CDK6, DRD2, S1PR3, CLCNKB, NLRP1, GABRQ, ADH1C, RPS6KA6, GPBAR1, PIK3CB, KCNH3, AAK1, CATSPER2, NFE2L2, EZH2, ESRRA, SLC25A4, RPS6KA2, CHUK
Column: CPT-118-1463-s002.xlsx-Table_S7-Unnamed_1

Paper: PMC12254003 (part 5 of 5)
